Source: Rummagene, which extracts columns of genes from supplementary tables. Genes are given as human symbols even where the study used another organism, and not in the table's order.

Genes (9): ASAP2 DNAJC3 MANBA MBOAT2 ORC4 PHC3 RHBDD1 SUSD1 TBC1D14
Column: fgene-13-855549.nxml--Gene_id
Caption: starBase (https://starbase.sysu.edu.cn/) to predict miRNA495-circRNA interactions. Among the top 10 significantly down-regulated circRNAs in **Table 4**  Top 10 significantly downregulated circRNA between groupsENSG00000102580ENSG00000173889ENSG00000151693ENSG00000143797ENSG00000251349ENSG00000144468ENSG00000106868ENSG00000115947ENSG00000109323ENSG00000132405

Paper: PMC9081538
